Paper: PMC6211651 (part 1 of 3)
Gene lists read by software from the paper's tables and supplementary files (Rummagene). Names were converted to human gene symbols, whatever the organism studied; row order is not kept.

Column: supp_gr.231696.117_Supplemental_Data_1.xlsx-Data_1_1-Gene_name
Caption: Supplemental Material
Genes (2052): A1CF, A2ML1, AADAC, AADACL2, AARD, ABCA10, ABCA12, ABCA6, ABCB1, ABCC12, ABCC2, ABCC6, ABCC8, ABCG8, ABHD12B, ABLIM3, ACER2, ACMSD, ACOD1, ACOX2, ACR, ACSM2A, ACSM2B, ACSM3, ACTC1, ACTL8, ACY3, ADAD2, ADAM28, ADAM33, ADAMTS15, ADAMTS19, ADAMTS20, ADAMTS8, ADAMTS9, ADAMTSL1, ADAMTSL4, ADCY5, ADCY8, ADCYAP1R1, ADGRA1, ADGRF1, ADGRF4, ADGRG2, ADGRG5, ADGRG6, ADGRG7, ADH7, ADORA1, ADORA2B, ADRA1A, ADRA1B, ADRA2A, ADRA2C, ADTRP, AFP, AGAP2, AGT, AGTR2, AGXT, AGXT2, AHR, AHSG, AIF1L, AIM2, AJAP1, AK7, AK8, AKAP14, AKAP19, AKR1C1, AKR1C2, ALB, ALDH1A1, ALDH1A3, ALDH1L1, ALDH3A1, ALDOB, ALK, ALKAL1, ALKAL2, ALOX12B, ALOX5, ALOXE3, ALPG, ALPI, ALPK3, ALPL, ALPP, ALX4, AMBP, AMH, AMIGO2, AMOT, ANGPTL1, ANGPTL7, ANK2, ANKFN1, ANKLE1, ANKRD18B, ANKRD30BL, ANKRD40CL, ANKRD45, ANKRD53, ANKS4B, ANKUB1, ANO4, ANPEP, ANXA10, ANXA13, AOC1, AP1S2, APCDD1L, APCS, APOA1, APOA2, APOA4, APOBEC1, APOC3, APOE, APOF, APOH, AQP2, AQP3, AQP4, AQP5, AQP6, AQP8, ARG1, ARHGEF38, ARL14, ARMC3, ARMH1, ARNT2, ARPIN-AP3S2, ARSH, ARSL, ART5, ARX, ASB11, ASB5, ASCL1, ASCL4, ASCL5, ASGR2, ASIC2, ASPA, ASPNAT, ASPRV1, ASRGL1, ATOH1, ATP13A4, ATP13A5, ATP1A4, ATP1B2, ATP2B2, ATP4B, ATP6V0A4, ATP6V1B1, ATP6V1C2, ATP7B, ATRNL1, AVPR1B, AVPR2, AXIN2, AZU1, B3GALT1, B3GNT6, B3GNT7, B4GALNT2, B4GALNT3, BAALC, BAIAP2L2, BCAS1, BCAT1, BCL11B, BCL2L15, BCL2L2-PABPN1, BEST2, BEST3, BEX5, BFSP2, BHMT, BHMT2, BIN1, BIRC7, BMP3, BMP5, BMPR1B, BMX, BNC1, BNIP5, BOC, BOLA2-SMG1P6, BPI, BPIFB2, BRINP2, BSND, BST1, BTBD16, BTBD17, BTNL3, BTNL8, C10orf71, C11orf16, C11orf87, C12orf75, C14orf180, C16orf89, C16orf96, C19orf81, C19orf84, C1QL2, C1QL4, C1QTNF4, C1orf87, C22orf15, C2CD4A, C2CD4B, C2orf72, C3, C3orf85, C4A, C4B, C4BPA, C4BPB, C5AR2, C5orf46, C5orf58, C6, C6orf118, C7orf57, C8A, C8B, C8orf34, C9orf152, C9orf50, CA6, CA8, CAB39L, CABCOCO1, CABLES1, CACNA1E, CACNA1G, CACNA1S, CACNG2, CACNG6, CADM1, CALB1, CALCA, CALCB, CALHM3, CALML3, CALML5, CALN1, CAMK1G, CAMK2N1, CAMP, CAPN13, CAPN6, CAPNS2, CAPSL, CARD11, CARNS1, CARTPT, CASKIN1, CASP14, CASQ2, CASR, CATIP, CATSPER1, CBLN1, CCDC146, CCDC148, CCDC154, CCDC160, CCDC17, CCDC170, CCDC180, CCDC190, CCDC198, CCDC33, CCDC40, CCDC74B, CCDC78, CCDC8, CCKAR, CCKBR, CCL11, CCL17, CCL25, CCL28, CCNA1, CCR7, CD164L2, CD177, CD36, CD5L, CD68, CDC20B, CDC42EP5, CDH10, CDH15, CDH16, CDH17, CDH22, CDH26, CDH6, CDH8, CDH9, CDHR1, CDHR2, CDHR3, CDHR4, CDHR5, CDO1, CDSN, CELA3A, CELA3B, CEP15, CEP295NL, CERS3, CES1, CES3, CES5A, CFAP100, CFAP107, CFAP157, CFAP161, CFAP210, CFAP221, CFAP276, CFAP43, CFAP45, CFAP46, CFAP52, CFAP54, CFAP57, CFAP61, CFAP65, CFAP73, CFAP74, CFAP77, CFAP90, CFAP91, CFAP95, CFAP96, CFAP99, CFHR2, CFHR3, CFHR5, CFI, CFTR, CGNL1, CHGA, CHIA, CHODL, CHP2, CHRD, CHRM1, CHRNA2, CHRNA6, CHRNA9, CHRND, CHST1, CHST13, CHST4, CHST6, CIART, CIB4, CIBAR2, CIDEA, CIDEB, CIDEC, CIMAP3, CIMIP1, CIMIP2B, CIMIP2C, CIMIP5, CIMIP6, CITED4, CKB, CKMT2, CLC, CLCA2, CLCA4, CLCNKA, CLCNKB, CLDN1, CLDN10, CLDN14, CLDN16, CLDN18, CLDN19, CLDN2, CLDN3, CLDN6, CLDN9, CLEC12A, CLEC12B, CLEC1B, CLEC2B, CLEC4D, CLEC4E, CLEC4F, CLGN, CLIC5, CLMB, CLPSL1, CLPSL2, CLRN3, CLSTN2, CLUL1, CLVS2, CMKLR2, CMYA5, CNGA1, CNGA4, CNMD, CNPY1, CNTNAP4, COBL, COL10A1, COL11A1, COL17A1, COL18A1, COL23A1, COL25A1, COL26A1, COL2A1, COL4A3, COL4A4, COL4A6, COL6A5, COL7A1, COL9A2, COL9A3, COLGALT2, COX4I2, COX6A2, COXFA4L3, CP, CPA1, CPAMD8, CPN1, CPNE6, CPXM1, CPZ, CR1L, CRABP1, CRB2, CRCT1, CREB3L1, CREB3L3, CREB5, CRH, CRHBP, CRIPTO, CROCC2, CROT, CRYAA, CRYAB, CRYBB1, CRYBB2, CRYBG2, CRYGN, CRYM, CSF2, CST1, CST2, CSTA, CTNNA2, CTNND2, CTSE, CTTNBP2, CTXN1, CUBN, CXCL6, CXCR3, CXCR4, CYP17A1, CYP1A2, CYP21A2, CYP24A1, CYP26A1, CYP27A1, CYP27C1, CYP2B6, CYP2C9, CYP2D6, CYP2E1, CYP4B1, CYP4F12, CYP4F22, CYP4F3, CYP4F8, CYP8B1, CYS1, DACT2, DAO, DBH, DBX2, DCAF12L1, DCAF4L2, DCDC1, DCDC2, DCHS2, DCSTAMP, DCT, DDC, DDIT4L, DDX3Y, DEFA5, DEFA6, DEFB1, DEFB4A, DEMA1, DENND2C, DEPTOR, DES, DEUP1, DHRS2, DHRS9, DIPK1B, DIPK1C, DIRAS3, DKK4, DKKL1, DLEC1, DLGAP1, DLK1, DLX2, DLX5, DLX6, DMGDH, DMRT1, DMRT3, DMRTA2, DMTN, DNAAF1, DNAAF3, DNAAF8, DNAH12, DNAH6, DNAH7, DNAH8, DNAH9, DNAI1, DNAI2, DNAI3, DNAI4, DNAI7, DNAJB13, DNAJC22, DNALI1, DNASE1L3, DOK5, DPEP1, DPEP3, DPP4, DPP6, DPPA2, DPYS, DQX1, DRC1, DRC10, DRC2, DRC3, DRC5, DRC7, DRD1, DRICH1, DSC1, DSC3, DSCAML1, DSG1, DSG3, DTHD1, DUOX2, DUOXA1, DUOXA2, DUSP15, DUSP8, DYDC2, DYNLRB2, DYNLT4, EBI3, ECEL1, ECHDC3, ECRG4, EDA, EDARADD, EDN3, EFCAB12, EFEMP1, EFHB, EFHC2, EGFR, EIF1AY, ELAPOR1, ELP3, EMID1, EMX2, EN1, ENAM, ENKUR, ENO4, ENPP2, ENPP3, ENPP7, ENTPD2, ENTPD8, ENTREP1, EPCAM, EPCIP, EPGN, EPHA3, EPHA7, EPHB6, EPHX1, EPHX3, EPOR, ERBB4, EREG, ERFE, ERICH2, ERICH3, ERLN, ERMN, ERVH48-1, ESPN, ESPNL, ESR1, ETNPPL, EVPL, EVX1, EYA2, EZHIP, F10, F11, F2, F5, F7, FABP1, FABP2, FABP3, FABP4, FABP5, FADS6, FAIM2, FAM107A, FAM110B, FAM124A, FAM133A, FAM135B, FAM149A, FAM167A, FAM171A1, FAM171A2, FAM181A, FAM186A, FAM20A, FAM20C, FAM216B, FAM221B, FAM25A, FAM43B, FAM81B, FAT2, FBN3, FBXO2, FBXO27, FBXO40, FCN2, FCRL2, FCRL6, FCRLA, FCRLB, FER1L5, FER1L6, FERMT1, FEZ1, FFAR1, FGA, FGB, FGF11, FGF17, FGF18, FGF19, FGF20, FGF21, FGF5, FGF9, FGFBP1, FGFR1, FGFR3, FGFR4, FGFRL1, FGG, FGL1, FIGNL2, FLG2, FMN1, FMO2, FOLH1, FOLR1, FOLR3, FOXA1, FOXA2, FOXC2, FOXE1, FOXG1, FOXI2, FOXI3, FOXJ1, FOXL1, FOXN1, FOXP2, FOXS1, FREM1, FREM2, FREM3, FRMD1, FRMD6, FRMPD1, FST, FSTL4, FTCD, FTCDNL1, FUT2, FXYD2, FXYD3, FYB2, FZD8, G6PC1, G6PC2, GABBR2, GABRA2, GABRG1, GABRP, GAD1, GADD45G, GAL3ST1, GAL3ST2, GAL3ST3, GALNT1, GALNT16, GALNT17, GALNT5, GALNT9, GALNTL6, GALR1, GARIN5A, GATA3, GATA4, GATA5, GBA3, GBP6, GC, GCGR, GCK, GCM1, GCNT1, GCNT3, GCNT4, GCOM1, GCSAM, GDA, GDAP1L1, GDF5, GDF6, GDPD2, GDPD3, GDPD5, GFAP, GFRA1, GFRA2, GFRA3, GGT1, GGTA1, GGTLC1, GJB1, GJB2, GJB3, GJB4, GJB5, GJB6, GJD3, GKN1, GLDC, GLIS3, GLRA3, GLT1D1, GLYATL1, GLYATL2, GLYCTK, GMNC, GMPR, GNA15, GNG8, GNMT, GP2, GPAT2, GPBAR1, GPC5, GPCPD1, GPD1, GPER1, GPM6B, GPR12, GPR137C, GPR141, GPR150, GPR17, GPR22, GPR35, GPR37L1, GPR55, GPR68, GPR78, GPR83, GPR87, GPR88, GPT, GPX2, GRAMD1B, GRB14, GREB1, GREM1, GREM2, GRHL1, GRHL3, GRIA1, GRIA2, GRIK3, GRIK5, GRIN2B, GRK1, GRM8, GRPR, GSC, GSDMA, GSDMC, GSTA3, GSTM1, GSTM5, GSX1, GTSF1, GTSF1L, GUCA2A, GUCA2B, H1-3, H1-4, H1-5, H2AC20, H2AC21, H2BC13, H2BC18, H3C13, H4C3, HABP2, HAO1, HAPLN3, HAS2, HAS3, HAVCR1, HBA1, HBEGF, HCAR1, HCAR2, HCAR3, HCN1, HDAC9, HEPHL1, HES6, HEY2, HGD, HGFAC, HHATL, HHLA2, HKDC1, HLA-DMB, HLA-G, HMGCS2, HNF1A, HNF4A, HOATZ, HOGA1, HOMER2, HOPX, HOXA1, HOXA13, HOXB5, HOXB6, HOXB8, HOXB9, HOXC13, HP, HPGD, HPN, HPR, HPX, HRG, HS3ST4, HSD17B2, HSPA12A, HTR2C, HTR3A, HTR3B, HTR4, HTR7, HUNK, HYDIN, IDO1, IDO2, IFITM1, IFITM10, IFITM2, IFITM5, IGF1, IGFALS, IGFBP2, IGFL1, IGFL2, IGFL3, IGFN1, IGLL1, IGLL5, IGSF23, IHH, IKZF2, IL12RB2, IL17RD, IL19, IL1A, IL1RAPL2, IL1RN, IL20RB, IL32, IL33R, IL36G, IL36RN, IL4I1, IL5RA, IL9R, IMPG2, INA, INHBA, INHBB, INHBE, INKA1, INPP4B, INSL4, INSRR, IQCN, IQGAP2, IQUB, IRAG2, IRAK2, IRX1, IRX4, IRX6, ISG20, ISLR2, ISX, ITGA2, ITGBL1, ITIH1, ITIH2, ITLN2, ITPRID1, IVL, JMJD7, JSRP1, KANK4, KASH5, KAZALD1, KCNA2, KCNA5, KCNC3, KCNE1, KCNE5, KCNG3, KCNH2, KCNH3, KCNH4, KCNH6, KCNIP3, KCNJ10, KCNJ15, KCNJ16, KCNJ3, KCNJ4, KCNK15, KCNMB2, KCNQ4, KCNQ5, KCNRG, KCP, KCTD4, KCTD8, KDM5D, KHDRBS2, KIAA1210, KIAA2012, KIF12, KIF19, KIF1A, KIF25, KIF6, KIRREL3, KISS1R, KLF1, KLHDC7B, KLHDC8A, KLHL1, KLHL14, KLHL30, KLHL34, KLK3, KLK4, KLKB1, KNDC1, KNG1, KPRP, KRT1, KRT10, KRT13, KRT14, KRT15, KRT16, KRT17, KRT2, KRT20, KRT23, KRT3, KRT31, KRT4, KRT5, KRT6A, KRT6B, KRT6C, KRT7, KRT75, KRT77, KRT78, KRT79, KRT80, KRT84, KRTAP5-1, KRTDAP, KYNU, L1CAM, LAMA1, LBP, LCE3A, LCE3D, LCE3E, LCN10, LCN12, LCN2, LCN8, LCNL1, LCT, LDLRAD1, LEF1, LEFTY1, LEFTY2, LGALS12, LGALS2, LGALS7, LGALS7B, LGR5, LGR6, LGSN, LHFPL7, LHX5, LIN28A, LINGO1, LINGO4, LIPH, LIPK, LIX1, LMAN1L, LMO1, LMO3, LONRF2, LOXHD1, LPAR5, LPO, LRCOL1, LRFN2, LRIG1, LRP2, LRRC10B, LRRC17, LRRC18, LRRC19, LRRC2, LRRC26, LRRC31, LRRC36, LRRC3B, LRRC4, LRRC43, LRRC46, LRRC66, LRRC71, LRRC75B, LRRK2, LRRN2, LRRN4, LRRTM1, LRTM2, LTB, LTF, LUZP2, LY6D, LY6G6D, LYG2, LYLDT1, LYPD1, LYPD2, LYPD3, LYPD5, LZTS3, M1AP, MAB21L2, MAB21L3, MAFA, MAG, MAGEA8, MAGEB2, MAGEC1, MAN1C1, MAOA, MAP1LC3A, MAP1LC3C, MAP2K6, MAP3K15, MAP3K19, MAPK15, MAPK8IP1, MAT1A, MATN1, MCCD1, MDFIC, MDH1B, MEGF11, MEIS1, MEOX1, MEP1A, MESP1, MESP2, METTL24, MGAM, MGAM2, MIA, MIOX, MLXIPL, MME, MMP1, MMP13, MMP20, MMP7, MMP8, MMRN2, MOGAT3, MORN5, MOV10L1, MPZL2, MRGPRX3, MROH2A, MROH9, MS4A8, MSANTD1, MSI1, MSLN, MSTN, MSX1, MT1A, MT3, MUC1, MUC12, MUC13, MUC16, MUC17, MUC19, MUC5AC, MUC5B, MUC6, MUC7, MUCL1, MYBPC1, MYBPC2, MYBPH, MYCBPAP, MYCL, MYEF2, MYH6, MYH7, MYH7B, MYL2, MYL3, MYLK3, MYMX, MYO1A, MYO7B, MYOC, MYOM3, MYRF, MYRIP, MYT1, MYT1L, MZB1, NAPSA, NAT8, NCALD, NCAM1, NCAM2, NCCRP1, NCMAP, NDP, NDST3, NECTIN1, NECTIN4, NEFH, NEK5, NELL1, NET1, NETO1, NEU4, NEURL3, NEUROD1, NEUROD2, NEXMIF, NFE2, NGB, NGFR, NHERF2, NHLH2, NHLRC4, NIPAL1, NIPAL4, NKAIN2, NKAIN4, NKD1, NKX6-2, NKX6-3, NLGN4Y, NME5, NME9, NMUR2, NNAT, NOS1, NOTUM, NOXA1, NPAS3, NPAS4, NPBWR1, NPC1L1, NPDC1, NPFFR1, NPFFR2, NPHS1, NPIPB5, NPR1, NPR3, NPTX2, NPW, NPY4R, NPY5R, NR0B2, NR2E1, NR5A2, NRAP, NRCAM, NRG1, NRG3, NRK, NRTN, NSG2, NTN1, NTRK1, NUDT4B, NUPR2, NWD1, NXNL2, NXPE1, NXPE2, NXPE4, OBP2A, OBP2B, OCA2, ODAD1, ODAD2, ODAD3, ODAD4, ODAM, OGDHL, OLFM4, OLIG2, OMG, ONECUT3, OPALIN, OPCML, OPRK1, OPRPN, OR13A1, OR2W3, OR7D2, ORM1, ORM2, OSR1, OTC, OTOA, OTOF, OTOG, OTOP3, OTOS, OVCH2, OVGP1, OXTR, P2RX3, PACSIN1, PADI2, PADI3, PAEP, PAGE4, PAGE5, PAH, PALM, PARVG, PAX2, PAX5, PAX7, PAX8, PCDH19, PCDHA12, PCDHA6, PCDHA9, PCDHAC1, PCDHAC2, PCDHB3, PCDHGC5, PCK1, PCP2, PCP4L1, PCSK1N, PDCD1, PDCL2, PDE10A, PDE11A, PDE3A, PDE6A, PDE6G, PDIA2, PDYN, PDZK1, PDZK1IP1, PEBP4, PEG3, PENK, PERP, PF4V1, PGC, PGGHG, PGLYRP3, PGLYRP4, PGR, PHF21B, PHOSPHO1, PHOX2A, PHYHD1, PHYHIPL, PIERCE1, PIGR, PIK3C2G, PILRA, PIM1, PIP, PKD1L2, PKD2L1, PKDCC, PKHD1, PKHD1L1, PKIA, PKLR, PKP1, PLA1A, PLA2G12B, PLA2G2A, PLA2G2D, PLA2G2F, PLA2G4D, PLA2G4E, PLAAT2, PLAAT5, PLAT, PLAU, PLCB4, PLCH1, PLCH2, PLCXD2, PLD5, PLEKHB1, PLEKHS1, PLG, PLPPR5, PLXNA4, PM20D1, PNLDC1, PNLIP, PNLIPRP1, PNLIPRP3, PNMA3, PNMA8A, PNOC, PNPLA1, PNPLA3, PNPLA5, PODXL, POF1B, POMC, PON1, POSTN, POU2AF2, POU3F1, POU3F3, PPARG, PPIL6, PPM1N, PPP1R1A, PPP1R1B, PPP1R3C, PPP1R42, PPP2R2B, PRAME, PREX2, PRKAA2, PRKCG, PRLHR, PRLR, PRNP, PRODH2, PROK2, PROM1, PRPH, PRR15L, PRR9, PRRX2, PRSS35, PRSS50, PRSS56, PRSS57, PRTN3, PSAPL1, PSCA, PSORS1C2, PTCH2, PTCHD1, PTGDS, PTGER1, PTGER4, PTGES, PTGS2, PTH1R, PTHLH, PTK6, PTP4A3, PTPRCAP, PTPRJ, PTPRQ, PTPRR, PTPRT, PTPRZ1, PYY, PZP, QPRT, QRFPR, RAB27B, RADX, RAET1E, RAET1G, RAG2, RAI2, RANBP17, RAPGEFL1, RASD1, RASGEF1C, RBFOX1, RBM24, RBP1, RBP2, RBP4, RDH10, RDH12, RDH16, REC8, REG1A, REG3A, REG3G, REM2, REN, RERGL, RET, RETREG1, RFX4, RGN, RGR, RGS22, RGS7BP, RHBDL2, RHBG, RHOV, RHOXF1, RIBC1, RIMBP2, RIMKLB, RIMS4, RIPPLY1, RIPPLY2, RLBP1, RNASE7, RND2, RNF128, RNF150, RNF180, RNF183, RNF186, RNF212, RNF222, ROBO2, ROPN1L, RORC, ROS1, RP1, RPE65, RPS4Y1, RSPH1, RSPH14, RSPH4A, RSPH6A, RSPH9, RSPO3, RTL1, RUBCNL, RUFY4, RXFP1, RXFP4, RXRG, S100A1, S100A12, S100A14, S100A2, S100A6, S100A7, S100A7A, S100A8, S100A9, S100P, S100Z, S1PR2, S1PR5, SAA2-SAA4, SAA4, SACK1A, SACK1B, SACK1C, SALL1, SAMD13, SARDH, SAXO4, SBSN, SBSPON, SCGB1D1, SCGB1D2, SCGB1D4, SCGB2A1, SCGB2A2, SCGB3A1, SCGB3A2, SCGN, SCN1A, SCN2A, SCN3A, SCRT2, SCTR, SCUBE3, SDC1, SDR16C5, SDR9C7, SEC14L3, SEC14L6, SELENBP1, SEMA3B, SEMA5B, SERPINA1, SERPINA11, SERPINA12, SERPINA3, SERPINA4, SERPINA5, SERPINA6, SERPINA7, SERPINB10, SERPINB11, SERPINB12, SERPINB13, SERPINB2, SERPINB3, SERPINB4, SERPINB5, SERPINB7, SERPINE1, SERPINI2, SERTM1, SERTM2, SEZ6L, SFN, SFRP5, SFTA2, SFTPA2, SFTPB, SFTPC, SGK2, SH2D5, SH3BP1, SH3TC2, SHH, SHISA3, SHISA6, SHISA9, SHROOM3, SI, SIAH3, SIGLEC14, SIGLEC5, SIGLEC6, SIK1, SIX2, SLC10A1, SLC10A4, SLC10A6, SLC12A1, SLC12A3, SLC13A2, SLC13A5, SLC14A1, SLC14A2, SLC16A12, SLC16A7, SLC17A1, SLC17A2, SLC17A3, SLC17A4, SLC17A8, SLC18A1, SLC18A3, SLC19A3, SLC1A6, SLC22A11, SLC22A12, SLC22A16, SLC22A31, SLC22A6, SLC22A7, SLC22A8, SLC22A9, SLC23A1, SLC24A4, SLC25A29, SLC25A35, SLC25A45, SLC25A48, SLC26A2, SLC26A3, SLC26A7, SLC28A2, SLC29A4, SLC2A2, SLC31A2, SLC34A2, SLC37A2, SLC38A3, SLC38A5, SLC38A8, SLC39A12, SLC39A2, SLC39A5, SLC3A1, SLC43A1, SLC44A5, SLC46A2, SLC47A1, SLC4A1, SLC51B, SLC5A1, SLC5A4, SLC5A7, SLC5A8, SLC5A9, SLC6A12, SLC6A13, SLC6A16, SLC6A19, SLC6A20, SLC7A11, SLC7A3, SLC7A9, SLC9C2, SLCO1B1, SLCO5A1, SLIT2, SLITRK1, SLITRK2, SLITRK3, SLITRK6, SLPI, SLURP1, SMIM1, SMIM18, SMIM24, SMIM32, SMIM34, SMIM43, SMLR1, SMO, SMPDL3B, SMTNL2, SMYD1, SNAI2, SNCB, SNCG, SNORC, SNTB1, SNTG1, SNTN, SNX31, SOAT2, SOBP, SORBS2, SORCS1, SORCS3, SOST, SOSTDC1, SOX1, SOX10, SOX14, SOX15, SOX17, SOX3, SOX5, SOX6, SP5, SP6, SP8, SP9, SPAG8, SPATA4, SPDEF, SPDYC, SPEF1, SPEF2, SPHKAP, SPINK1, SPINK13, SPMIP6, SPMIP8, SPOCD1, SPOCK2, SPRR1A, SPRR1B, SPRR2A, SPRR2B, SPRR2D, SPRR2E, SPRR2F, SPRR2G, SPRR3, SPRR4, SPRY3, SPTSSB, SPX, SRARP, SRPK3, SRPX2, SRRM3, SRSF12, SST, SSTR1, ST18, ST3GAL5, ST6GAL1, ST6GALNAC1, ST8SIA3, ST8SIA5, ST8SIA6, STAC2, STK32A, STK33, STMN2, STMN4, STMND1, STOML3, STPG3, STRA6, STRA8, STUM, STX18, STX19, STXBP6, SULT1C2, SULT1C4, SULT1E1, SULT2A1, SUSD2, SUSD3, SYBU, SYCE1L, SYNM, SYT13, SYT6, SYT8, SYT9, SYTL5, TAC3, TACR1, TAS1R1, TBATA, TBL1Y, TBX1, TBX10, TBX2, TBX3, TBX4, TBX5, TBX6, TCAF2, TCEAL6, TCF21, TCF7L1, TCL1B, TCN1, TCP10L, TDRD1, TEC, TEKT1, TEKT2, TEKT3, TEKT4, TENM2, TF, TFF3, TGM1, TH, THBD, THBS2, THEM5, THPO, THRSP, THSD4, THSD7B, TIFAB, TIMD4, TIMP3, TINAG, TINAGL1, TINCR, TJP3, TLCD3B, TLDC2, TLE1, TLX1, TM4SF19, TM4SF20, TM4SF4, TM4SF5, TMC3, TMC5, TMC7, TMEM100, TMEM125, TMEM132D, TMEM151B, TMEM154, TMEM169, TMEM176A, TMEM176B, TMEM178A, TMEM190, TMEM196, TMEM213, TMEM215, TMEM232, TMEM252, TMEM26, TMEM40, TMEM45A, TMEM72, TMEM82, TMOD1, TMPRSS11A, TMPRSS11D, TMPRSS11E, TMPRSS11F, TMPRSS3, TMPRSS6, TMSB4Y, TMT1A, TNF, TNFRSF17, TNFRSF19, TNFRSF21, TNFSF14, TNMD, TNNC1, TNNI2, TNNT3, TNS4, TOGARAM2, TP63, TPBGL, TPH1, TPPP3, TPSD1, TRARG1, TREH, TREML2, TRH, TRIM10, TRIM15, TRIM29, TRIM50, TRIM55, TRIM7, TRIM71, TRIM72, TRPA1, TRPM1, TRPM8, TRPS1, TSHR, TSLP, TSNAXIP1, TSPAN8, TTC16, TTC29, TTC9B, TTLL10, TTLL2, TTLL6, TTLL9, TUBA3C, TUBA3D, TUBA4B, TUBAL3, TUNAR, TWIST2, UBQLNL, UCN2, UCN3, UGT1A1, UGT1A10, UGT1A7, UGT2A3, UGT2B17, UGT2B28, UGT2B4, UGT2B7, UGT3A1, UGT8, ULBP2, UMODL1, UNC5A, UNC5D, UNC93A, UPB1, UPK1A, UPK1B, UPK2, UPK3A, UPK3B, UPP2, UROC1, USH1C, USP9Y, UTS2R, UTY, VASN, VAX2, VEPH1, VGLL1, VGLL3, VIL1, VIM, VIT, VNN1, VNN2, VPS37D, VSIG10L, VSIG2, VSIG8, VSNL1, VTCN1, VWA3A, VWA3B, VWA5B1, VWA5B2, VWA7, WDR38, WDR49, WDR72, WDR86, WDR93, WFDC12, WFDC2, WFDC5, WFIKKN2, WHRN, WIF1, WNK3, WNT11, WNT7A, WNT7B, WSCD2, WT1, XIRP2, XKR4, XPNPEP2, XYLT1, YBX2, ZBBX, ZBED3, ZFP92, ZFY, ZGLP1, ZIC1, ZMYND10, ZNF365, ZNF385B, ZNF467, ZNF474, ZNF486, ZNF503, ZNF667, ZNF750, ZNF804B, ZNF98, ZPLD1, ZSCAN1, ZSCAN4
